Paper: PMC11772370
Source: Rummagene, which extracts columns of genes from supplementary tables. Genes are given as human symbols even where the study used another organism, and not in the table's order.

Column: fncel-18-1464169.nxml-Table_2-Members
Genes (14): HDAC6 SIRT7 SIRT4 HDAC5 HDAC1 HDAC7 SIRT1 SIRT6 HDAC8 HDAC9 HDAC4 HDAC2 SIRT3 SIRT2
